Paper: PMC5041331
Source: Rummagene, which extracts columns of genes from supplementary tables. Genes are given as human symbols even where the study used another organism, and not in the table's order.

Column: 12943_2016_Article_546.nxml--Interactor_1
Caption: genetic robustness is another factor that can be targeted when using synthetic lethal strategies [**1**]  Synthetic Lethal Interactions Identified in Lung CancerPAPSS1CABYRdUTPasemKRASmEGFRMYCATMATM/p53EGFRMAXRB1LKB1BRM/SMARCA2PSMA1 (proteosome subunit)Cisplatin
Genes (9): ATM, CABYR, DUT, EGFR, MAX, MYC, PAPSS1, RB1, STK11
